Paper: PMC5844692
Source: Rummagene, which extracts columns of genes from supplementary tables. Genes are given as human symbols even where the study used another organism, and not in the table's order.

Column: elife-31628-supp1.xlsx-S1B_CRP-CRP_genes
Caption: orthologs, more than either the silkworm (95.5%) or monarch butterfly (D. plexippus; 97.0%) genomes (**Supplementary file 1A**)  T. ni genome statistics.(A) BUSCO assessments of T. ni and six other genomes. (B) CRP genes. (C) Genes in the OXPHOS pathway. (D) Genome comparisons. Genomes assembled using paired-end DNA-seq data from male and female T. ni pupae are compared with the Hi5 genome as the reference. The dot plots show genome alignments for contigs ≥ 1 kb. (E) Numbers of genes in lepidopteran genomes. (F) Positions of telomeric repeats: position of (TTAGG)n longer than 100 nt. (G) Transposons in T. ni subtelomeric regions. (H) Repeat statistics for the T. ni genome. (I) Transposon family divergence rates. (J) Manual curation of W-linked protein-coding genes and miRNAs
Genes (79): RPL37, RPL21, RPLP2, RPL15, RPS5, RPS13, RPS10, RPL5, RPL3, RPL35A, RPL6, RPLP0, RPS24, RPS9, RPL18A, RPL23, RPS29, RPS18, RPS4X, RPL39, RPL38, RPS14, RPS15A, RPS2, FAU, RPL36, RPS19, RPL27A, RPS8, RPL41, RPS12, RPL10A, RPS27A, RPS7, RPL31, RPS17, RPS25, RPL13A, RPL32, RPS26, RPL22, RPL37A, RPL24, RPL18, RPL19, RPS20, RPL35, RPL7A, RPS15, RPL4, RPL26, RPS28, RPS3A, RPL8, RPS21, RPL28, RPL14, RPL27, RPL36A, RPLP1, RPS27, RPL17, RPL13, RPS23, RPL34, RPS11, RPL10, RPL12, RPSA, RPS16, RPS6, RPL29, RPL23A, RPL11, RPL9, RPS3, UBA52, RPL7, RPL30

Column: elife-31628-supp1.xlsx-S1B_CRP-Unnamed_3
Genes (80): RPL41, RPS17, RPL27, RPL35, RPL21, RPS24, RPS12, RPS18, RPL18A, RPL19, RPL28, RPL18, RPL39, RPL35A, RPS21, RPS2, RPL24, RPS26, RPL5, RPS6, RPL10, RPS16, RPL36, RPS4Y1, RPS7, RPL7A, RPL27A, RPS27, RPL38, RPS25, RPLP2, RPL34, RPL3, RPLP0, RPL13, RPL12, RPS15A, RPL7, RPS29, RPL17, RPL23, RPL30, RPS11, RPL32, RPS27A, RPS8, RPS5, RPS9, RPS20, RPL13A, RPSA, RPLP1, RPS19, FAU, RPL29, RPS28, RPL10A, RPL37A, RPL4, RPL14, RPL11, RPS14, RPS3, RPL37, RPL6, RPS4X, RPL31, RPS10, RPL8, RPL26, RPS3A, RPS23, RPL36A, RPS15, UBA52, RPL23A, RPL15, RPL22, RPS13, RPL9
